Paper: PMC3567140
Gene lists read by software from the paper's tables and supplementary files (Rummagene). Names were converted to human gene symbols, whatever the organism studied; row order is not kept.

Column: pgen.1003250.s016.xls-Tabelle1-Unnamed_1
Caption: (see Figure 5b for a selection of top eleven hypo- and hypermethylated genes, and **Table S8**)  Lists of genes that are promoter hypermethylated or promoter hypomethylated in both, human colon cancer and mouse adenoma. Genes were initially identified by analysis of Mouse MeDIP-data, using a combined p-value and fold change score cut-off between normal and adenoma (genes were included if p<0.05, fold change FC>1.33fold, more than 10 reads in both, normal and adenoma. See also “score” in Table S5). GSEA was performed using Human MeDIP data for sorting, and the hyper- and hypomethylated mouse gene lists as signatures (see also Table S6). Genes given in this table comprise the core enriched group in GSEA analysis.(XLS)  Click here for additional data file
Genes (48): AK5, CDH7, DUOX1, CALHM6, ADAMTS10, GRID2IP, HAND1, KHDRBS2, PPP1R9A, MMP23B, CHFR, SLC46A3, ADCYAP1, MAD2L2, CBLN4, AJAP1, GRIN2A, GALNT13, HFM1, ADAP2, LAMC1, ADAMTS5, NRG3, PRDM6, FAM43B, C8orf34, CRABP1, KCNC2, PCDH17, GRM7, BRINP1, NUP205, HUS1, FAM135B, CRMP1, EPHA6, RAX, FSTL5, CYP7B1, LIMD2, QKI, RAB37, COL4A1, PREX2, CDH4, PCDHB1, PDPN, HS3ST2

Column: pgen.1003250.s016.xls-Tabelle1-Unnamed_4
Genes (53): UBXN10, CAMK2A, CNKSR1, CYRIA, KHK, MISP, LRRC26, C3AR1, RTKN, CYB561, TNFRSF11A, CRACR2B, CD7, SERPINB5, HS3ST1, HSPB7, ELAC2, MARVELD3, GJB4, GKN1, RASEF, MAL2, DNAJC16, FAM110C, HAL, IL23A, SORBS3, ELF3, FAM241A, TM2D3, PLEK2, HNF1A, CYP8B1, RNF186, POLR2G, TMEM102, IL22RA1, CYP2S1, CLDN7, ALDH3A1, CIRBP, ATP13A4, ITPRID1, MMP14, TEP1, CX3CR1, C3orf52, EPG5, RBM47, PADI4, CHST13, SLC7A7, APOC2
